Paper: PMC11154226
Source: Rummagene, which extracts columns of genes from supplementary tables. Genes are given as human symbols even where the study used another organism, and not in the table's order.

Column: main.nxml-Table_8-Function
Genes (8): ATP5PF, F10, F2, F3, F5, F7, F8, F9
